Source: Rummagene, which extracts columns of genes from supplementary tables. Genes are given as human symbols even where the study used another organism, and not in the table's order.

Genes (9): CD320 ENPP2 ITIH3 NECTIN1 NECTIN3 RPS7 SERPINA7 SERPIND1 SPINT1
Column: main.nxml--Gene
Caption: 0.7778 and P = 0.0004, and r = 0.7957 and P = 0.0002, respectively; **Table 2**  Associated co-expressed differential proteins in placenta and plasma among pregnant women with ICP and healthy pregnant womenFold ChangeRPS7NECTIN3NECTIN1SPINT1SERPINA7CD320ITIH3ENPP2SERPIND1

Paper: PMC10661505
